Source: Rummagene, which extracts columns of genes from supplementary tables. Genes are given as human symbols even where the study used another organism, and not in the table's order.

Genes (1125): ABCB10, ABCD2, ABCD4, ABL1, ABL2, ACAA2, ACKR1, ACLY, ACOT7, ACOX3, ACSL3, ACTC1, ACTR5, ADAD2, ADAM8, ADAMTS4, ADAMTS9, ADAMTSL3, ADCK5, ADCYAP1R1, ADD1, ADGRA3, ADGRF5, ADPRM, AFG2A, AGFG1, AHCTF1, AHCY, AIDA, AIRE, AKR1B1, ALDH3A1, ALG8, ALPG, AMD1, ANAPC2, ANGPT2, ANGPTL1, ANGPTL4, ANKRD40, ANKRD50, ANXA2, APLP1, APLP2, APOD, APOL2, APOL3, APTX, ARCN1, ARHGAP21, ARL17B, ARL5B, ARMCX5, ASAP1, ASB2, ATAD2B, ATF7, ATF7IP, ATG10, ATL3, ATOSA, AZIN1, B3GNT2, BACH1, BAG6, BANK1, BAP1, BASP1, BCL11A, BCL3, BCL6, BDP1, BEST1, BGN, BHLHE40, BHMT2, BICC1, BMAL1, BMP4, BNC2, BNIP3L, BOD1L1, BPTF, BRAF, BRCC3, BRD4, BROX, BRWD3, BTAF1, C10orf95, C18orf32, C19orf73, C19orf84, C1QTNF9B, C2, C20orf203, C8orf88, CA12, CA5B, CAAP1, CABP2, CACHD1, CACNA1H, CACNA1I, CALML3, CALY, CAMK2D, CAMK2N2, CAMSAP1, CAMSAP2, CAP1, CARD10, CARD6, CARMIL1, CASP12, CASP3, CASP8AP2, CASTOR1, CASTOR2, CBARP, CBL, CCDC166, CCDC3, CCDC92, CCL11, CCL2, CCL4L2, CCN2, CCNB1IP1, CCNI, CCNT1, CCR10, CD160, CD244, CD320, CDC42SE1, CDCA7L, CDH11, CDKL5, CDYL, CEACAM5, CEACAM6, CELA3B, CELF5, CEP128, CERS2, CFAP90, CFAP99, CFB, CH25H, CHCHD3, CHD3, CHD9, CHIC2, CHLSN, CHRNG, CHST15, CIB1, CIMAP1C, CIMIP2C, CIRBP, CITED2, CKB, CLCN4, CLDN7, CLEC1A, CLEC4A, CLEC9A, CLINT1, CLK2, CLOCK, CLUL1, CMAS, CMPK2, CNOT2, CNOT4, CNTLN, CNTN1, COA7, COIL, COL20A1, COL28A1, COL4A1, COL4A5, COL9A3, COMMD10, COMP, COX11, COX5B, CPA3, CPLX2, CPNE3, CPNE8, CPSF6, CPSF7, CREB3L2, CREB5, CREBBP, CRIP1, CRIP2, CRTC2, CSGALNACT2, CSNK1E, CST3, CTNNA1, CTTNBP2NL, CTU1, CWF19L2, CXXC1, CYP3A5, CYSLTR2, CYTH2, CZIB, DAPK2, DCAF1, DCAF16, DCAF6, DCHS2, DDHD2, DDX17, DDX21, DDX28, DDX39B, DDX3X, DDX55, DDX6, DEDD, DEFB124, DENND4C, DGKD, DGKH, DHX8, DIP2C, DKK4, DLEU7, DMGDH, DMTF1, DMXL1, DNAJC9, DNASE1L3, DNMBP, DOCK1, DOCK11, DPY19L4, DPYD, DPYSL3, DSE, DTNA, DUOX2, DUSP15, DUX5, DYRK2, DYTN, ECE1, ECPAS, EDEM3, EDNRA, EGR1, EGR3, EIF3A, EIF3L, EIPR1, ELF2, ELMO1, EME1, EMP1, EMSY, ENTPD2, EOMES, EP300, EPB41, EPB41L5, EPS8, EPSTI1, ERCC6L2, ERICH1, ESR1, ETV3, ETV7, EWSR1, EXOC3L1, EXOSC5, EXOSC8, EZR, F11R, FAM124A, FAM13A, FAM13B, FAM163A, FAM171B, FAM181B, FAM20C, FAM3C, FAM43A, FAM50B, FAR1, FAS, FAT1, FAT4, FBN1, FBN2, FBXO16, FBXO21, FBXO39, FBXW10B, FCGR2A, FGFBP3, FGFR3, FHIT, FIBIN, FKBP1B, FKBP9, FKBPL, FN1, FNBP1L, FNDC3B, FOXD4L4, FOXJ3, FOXO1, FRG2, FSHB, FTSJ3, FZD9, GAB1, GAB2, GABRE, GALC, GALNT18, GALNT2, GAMT, GATA2, GATAD2B, GBP4, GCAT, GCLC, GEMIN5, GGT1, GGTLC2, GIGYF2, GJA5, GLB1L, GLI3, GLIPR2, GLIS1, GLOD4, GLRX, GLTPD2, GMDS, GNA13, GNA15, GNAL, GNE, GNG13, GNG2, GNG4, GNGT2, GNPNAT1, GNS, GPATCH2, GPATCH2L, GPATCH4, GPBAR1, GPHRA, GPHRB, GPR158, GPRASP1, GPRIN3, GPS2, GPSM1, GRIP2, GRP, GSC2, GSDMA, GTF2A1, GTF3C1, H1-7, HBS1L, HDGFL1, HEATR1, HEATR5A, HEATR6, HECTD2, HELZ, HERC3, HERC6, HES1, HES3, HGF, HGSNAT, HIF1A, HLA-F, HMBOX1, HMCN2, HMG20A, HNRNPA0, HNRNPH1, HNRNPLL, HOOK3, HOXA5, HOXA7, HPCAL1, HRC, HRH2, HS3ST4, HSPA13, HSPA2, HUNK, HVCN1, ICE2, IER2, IFI27, IFI35, IFI44L, IFI6, IFIH1, IFIT1, IFIT2, IFIT3, IGFBPL1, IKBKE, IKZF5, IL17A, IL17RA, IL1RAPL2, IL36G, IL9R, INHBE, INPP5F, INSR, IPO5, IPO9, IQCF5, IQSEC2, IQSEC3, IRAK1, IRF1, ISG15, ISOC1, ITGA10, ITGA5, ITIH5, ITLN1, ITPRIPL2, IZUMO2, JAK3, JCAD, JMJD1C, JOSD1, KANSL1L, KAT6A, KAT6B, KAT7, KATNB1, KBTBD2, KCNIP4, KCNK3, KCNN3, KCNQ4, KCNS1, KCTD3, KDM3A, KDM5B, KHNYN, KIAA1549, KIF1A, KIF26B, KIF5A, KIF5B, KLF6, KLHL20, KLRC4-KLRK1, KMT2C, KMT5A, KMT5B, KRCC1, KRI1, KRTAP4-7, KRTAP5-6, KSR1, L3MBTL4, LAMA2, LAMB1, LAMB2, LAP3, LARP6, LATS1, LCORL, LDLR, LEFTY1, LEFTY2, LIG1, LINS1, LIX1L, LNX2, LOXL3, LPGAT1, LRATD1, LRATD2, LRRC37A, LRRC43, LSM14A, LTN1, LUC7L3, LY6E, LY6K, LYPD3, MAGIX, MAK16, MAN1C1, MANF, MAP4, MAP4K5, MAPK14, MAPT, MARVELD1, MAT2A, MBTD1, MCC, MCCC2, MCF2L2, MCL1, MCM6, MCRIP2, MDC1, MDM4, MDP1, MECP2, MED1, MED13, MED13L, MED15, MED23, MED31, MEGF10, MEOX2, METAP1, METTL15, METTL25B, METTL2B, METTL3, MEX3C, MFAP3, MGA, MGST2, MIB1, MIER3, MIPEP, MKLN1, MLLT3, MMGT1, MMP1, MMP9, MOB2, MORN2, MORN3, MOSPD1, MOV10L1, MPP3, MPPED1, MPV17L2, MPZ, MPZL1, MRPS27, MSANTD1, MSANTD2, MT4, MTCL1, MTFP1, MTMR10, MTMR9, MTPAP, MTX3, MX2, MXRA5, MYADM, MYH10, MYO19, NAGPA, NANP, NASP, NAT10, NBPF1, NBPF10, NBPF11, NBPF12, NBPF9, NCOA3, NDC1, NDEL1, NDNF, NDRG4, NDUFA1, NDUFA13, NDUFB3, NDUFB7, NELL1, NF1, NFAT5, NFE2L2, NFIB, NHP2, NID1, NIN, NKD1, NKG7, NKX2-6, NLK, NOC2L, NOL10, NOL8, NPIPB3, NPIPB4, NPPC, NPTX1, NR3C1, NR4A1, NR4A2, NR4A3, NRAS, NRG2, NSD1, NSD3, NT5M, NTAN1, NTAQ1, NTHL1, NTNG2, NUDT18, NUDT21, NUMA1, NUMB, NUP160, NUP188, NUP214, NUPR1, NUTM2F, OAF, OAS1, OAS3, OASL, OGN, OPHN1, OR2G3, OR2T8, OSBPL8, OTUD3, P2RX6, P4HA1, PAQR8, PARP10, PARP14, PARP9, PASK, PAX7, PBX3, PCDH10, PCDH12, PCDHB15, PCGF2, PCM1, PCMTD2, PCNT, PCNX4, PCSK6, PDCL, PDE10A, PDE5A, PDE7B, PDGFRA, PDK4, PDP1, PDZD2, PDZD8, PEA15, PER1, PFDN5, PGBDF, PGM1, PGR, PHF10, PHF2, PHF24, PHF3, PHIP, PHLPP1, PHYKPL, PIAS3, PIGA, PIGL, PIGR, PINX1, PITX2, PKD2, PLAAT4, PLAUR, PLCG1, PLEKHG2, PLIN4, PLPPR4, PLRG1, PLS3, PLXDC2, PMP22, PMS2, POGZ, POLA2, POLD3, POLDIP3, POLH, POMK, POU2F1, PPARG, PPM1D, PPM1L, PPP1CC, PPP1R15A, PPP1R15B, PPP1R9A, PPP2R2B, PPP2R2C, PPP2R2D, PPP2R5D, PPP3CA, PRAC1, PRAP1, PRDM10, PRDM11, PREX2, PRKAA1, PRKCZ, PRKX, PRM3, PRMT2IP, PROB1, PRPF38A, PRPF4, PRPF8, PRR7, PRRC1, PRRT3, PRSS23, PRSS50, PSMB10, PSMD11, PSMD12, PTAR1, PTBP3, PTCH1, PTER, PTGER1, PTGR3, PTGS2, PTP4A1, PTP4A3, PTPN9, PTPRD, PTPRG, PTPRN, PTPRN2, PUM1, PURB, PXDN, PXMP4, PYGM, QDPR, QKI, QRSL1, RAB11FIP4, RAB14, RAB27A, RAB27B, RAB38, RAB4A, RAD23A, RAMP3, RARRES2, RASGRF1, RASSF5, RBM4, RBMS2, RC3H1, RC3H2, RCOR2, RELB, RFTN1, RFWD3, RGL2, RHOJ, RHOV, RIBC1, RIC1, RIDA, RIF1, RIGI, RIMS4, RIOK1, RLF, RNF112, RNF115, RNF145, RNF150, RNF152, RNF169, RNF183, RNF214, RNF4, RO60, ROMO1, ROPN1B, RPEL1, RPL39, RPP30, RPRD2, RPRML, RRM2, RSAD2, RSF1, RSPO3, RTF1, RTP4, RUNDC3A, S100A11, S100A3, S100P, SACK1E, SAMD11, SAMD8, SAMTOR, SART3, SAV1, SCAF4, SCARA5, SCFD1, SCG2, SCG5, SCO1, SCRG1, SDCBP, SDSL, SEC14L1, SEC23IP, SEC31A, SEC61A2, SEC63, SECISBP2, SECTM1, SEMA3A, SEMA4B, SERGEF, SERPINB9, SERPINI1, SERTAD1, SETBP1, SETD9, SETDB1, SF3A3, SF3B5, SGCD, SGK1, SGMS2, SH2D5, SH3PXD2A, SH3PXD2B, SHH, SHISAL2A, SHMT1, SIN3A, SIRT1, SKP2, SLAIN2, SLC12A7, SLC19A2, SLC1A5, SLC22A5, SLC25A16, SLC25A40, SLC25A44, SLC25A51, SLC26A2, SLC2A14, SLC2A3, SLC31A1, SLC35B3, SLC37A3, SLC38A2, SLC38A5, SLC38A6, SLC4A1, SLC4A3, SLC66A3, SLC68A1, SMAD4, SMAD5, SMAD6, SMARCC2, SMCHD1, SMIM10, SMN1, SMURF1, SMYD4, SNAI1, SNCA, SNCAIP, SND1, SNRPD2, SNW1, SNX16, SNX27, SOBP, SORBS2, SOX18, SOX5, SP1, SP3, SP4, SPAAR, SPANXA1, SPANXC, SPANXD, SPARC, SPAST, SPEN, SPIRE2, SPOCK2, SPRY1, SPRY2, SPRY4, SPTLC1, SPTLC2, SRGAP2B, SRGAP2C, SRSF1, SSR4, SSTR1, ST3GAL4, STAG1, STAG2, STAM, STARD13, STAT5B, STOX2, STRN, STUM, STXBP1, STXBP5, STYX, SULT1A1, SUPT20HL2, SWAP70, SYNRG, SYPL2, TAB3, TADA2A, TAFA1, TAOK1, TAP1, TAPT1, TARDBP, TBC1D1, TBC1D12, TBL1X, TCEAL6, TCN2, TEKTIP1, TENM3, TERF1, TET2, TEX264, TFCP2, TGFBR1, THOC3, THOC5, THUMPD1, TIMM10B, TIMP3, TKTL1, TLX1, TLX2, TMEM102, TMEM117, TMEM14A, TMEM161B, TMEM178A, TMEM185A, TMEM204, TMEM260, TMEM50B, TMEM81, TMEM91, TMOD1, TMPRSS9, TMTC2, TNFAIP1, TNFRSF10D, TNFRSF19, TNFSF14, TNK2, TNKS, TNNI2, TNPO3, TOR4A, TOX4, TP53INP1, TPCN1, TRAK2, TRAPPC6B, TRIM10, TRIM13, TRIM4, TRIM41, TRIM71, TRO, TSHZ3, TSPAN14, TSPAN2, TSPAN4, TTBK2, TTC17, TUBA1B, TUT7, TVP23C, TWIST2, TXLNG, TXNL4B, TYRP1, UBA6, UBE2QL1, UBIAD1, UBQLN4, UBTD2, UQCR11, UQCRQ, USHBP1, USP21, USP22, USP34, USP36, USP54, UVSSA, VAPA, VCPIP1, VEGFA, VENTX, VEZF1, VPS11, VPS53, WAC, WASL, WDR26, WRN, WSB2, XCL1, XCL2, YAP1, YBX2, YBX3, YTHDF3, YWHAH, YY1AP1, ZBED5, ZBTB1, ZBTB16, ZBTB2, ZBTB21, ZBTB24, ZBTB34, ZBTB37, ZBTB44, ZC2HC1A, ZC3H6, ZCCHC8, ZEB1, ZFHX4, ZFP36, ZFP36L1, ZFP91, ZFYVE16, ZFYVE28, ZHX3, ZMYM1, ZMYND11, ZNF107, ZNF184, ZNF189, ZNF221, ZNF223, ZNF227, ZNF24, ZNF254, ZNF283, ZNF3, ZNF311, ZNF326, ZNF33B, ZNF384, ZNF410, ZNF417, ZNF451, ZNF460, ZNF485, ZNF528, ZNF532, ZNF550, ZNF559-ZNF177, ZNF567, ZNF594, ZNF605, ZNF652, ZNF664, ZNF701, ZNF713, ZNF773, ZNF780A, ZNF791, ZNF8, ZNF830, ZNF843, ZNF850, ZNF852, ZNG1B, ZNG1E, ZNRD2, ZXDA, ZXDC, ZYG11B
Column: Data_Sheet_1.xlsx-Supplementary_Table_S1-Unnamed_1
Caption: Adopting the significance threshold of p < 0.05 we found 1,153 significantly modulated genes (**Supplementary Table S1**)  Click here for additional data file

Genes (59): ABL1, ABL2, AGFG1, BCL11A, BCL6, BRAF, BRD4, CBL, CCN2, DDHD2, DDX6, EMSY, EPS8, ETV3, EWSR1, FNDC3B, FOXO1, GAB2, GLI3, GNA13, KAT6A, KDM5B, KLF6, MCC, MCL1, MDM4, NBPF12, NCOA3, NFIB, NRAS, NSD1, NSD3, NUP214, PDGFRA, PITX2, PPARG, PPM1D, PRDM10, PTCH1, PTP4A1, RSF1, SART3, SERTAD1, SETBP1, SETDB1, SGK1, SIRT1, SKP2, SMURF1, SNAI1, SPARC, SPRY2, SRSF1, SWAP70, TFCP2, USP22, YAP1, YY1AP1, ZBTB16
Column: Data_Sheet_1.xlsx-Supplementary_Table_S2-Supplementary_Table_S2
Caption: Adopting the significance threshold of p < 0.05 we found 1,153 significantly modulated genes (**Supplementary Table S1**)  Click here for additional data file

Genes (28): ABCF1, CCL5, CD2, CD3D, CD3E, CIITA, CXCL10, CXCL13, CXCR6, G6PD, GZMB, GZMK, HLA-DRA, HLA-E, IDO1, IL2RG, LAG3, NKG7, NRDE2, OAZ1, POLR2A, SDHA, STAT1, STK11IP, TAGAP, TBC1D10B, TBP, UBB
Column: Data_Sheet_1.xlsx-Supplementary_Table_S6-Supplementary_Table_S6
Caption: Adopting the significance threshold of p < 0.05 we found 1,153 significantly modulated genes (**Supplementary Table S1**)  Click here for additional data file

Paper: PMC7326057
